Gene lists read by software from the paper's tables and supplementary files (Rummagene). Names were converted to human gene symbols, whatever the organism studied; row order is not kept.

Genes (5): IL1RN, CXCL9, IFNG, IL6, CCL7
Column: 12964_2024_1943_MOESM1_ESM.pdf-5-IL-16

Paper: PMC11619290
